Source: Rummagene, which extracts columns of genes from supplementary tables. Genes are given as human symbols even where the study used another organism, and not in the table's order.

Genes (20): CDKN1A, ERBB2, CSF1, TP53INP1, FITM1, COA1, OASL, BMF, HSPE1, DHX58, ZFP36, IFI44, BCL6, SPINK4, RIGI, HMGN2, ACHE, TGM2, ASB2, CXCL11
Column: 1743-422X-11-52.nxml--Gene_symbol
Caption: were adjusted for multiple testing, according to the procedure proposed by Benjamini and Hochberg [1**2**]  List of top 20 most significantly regulated genesOASLACHEDHX58DDX58TGM2HMGN2CDKN1AZFP36BCL6ASB2CSF1FITM1IFI44TP53INP1BMFSPINK4HSPE1COA1CXCL11ERBB2

Genes (67): ZFP36, ZNF318, FBXO40, COA1, AHCY, C1QTNF5, DHX58, CDKN1A, TP53INP1, RIGI, SORBS3, DENND4A, SERPINF1, GJC3, IFI44, H2BC12, COX4I1, FAM161A, TBX10, COBL, SLC5A5, OASL, GTPBP10, NXPE1, BCL6B, INHBE, GAPDH, ERBB2, MAGI2, ACHE, PADI4, CSF1, TGM2, STPG2, RXFP1, AVPR2, GABRD, ZNF84, MS4A15, EFCC1, NT5DC4, ABCG5, ANKRD34C, ASB2, HSPE1, SEZ6, MITF, SPINK4, PLPPR3, KLKB1, L3HYPDH, MUC4, SAXO2, SOAT2, FETUB, CXCL11, PCED1B, PDE6B, SEMA3B, FITM1, EEF1A1, BMF, STC1, HMGN2, BCL6, N4BP2L1, SSTR1
Column: 1743-422X-11-52-S1.xlsx-DEGs_FIV_24hpi-Gene_symbol_homolog
Caption: and normalized by converting them into RPKM-values (reads per kilobase per million mapped reads) [**1**]  Additional file 1: Table S1List of differentially expressed genes in FIV infected T-cells at 24 hpi as detected by RNA-seq analysis. Fold changes refer to mock-infected cells. Read counts (log2) represent the mean values of four replicate samples. P-values were adjusted according to the Benjamini-Hochberg method  Click here for file

Paper: PMC3999937
